Paper: PMC5580925
Gene lists read by software from the paper's tables and supplementary files (Rummagene). Names were converted to human gene symbols, whatever the organism studied; row order is not kept.

Column: v1.xml-Table_2-Unnamed_0
Genes (5): C2 C3 C4A C5 C6
